Gene lists read by software from the paper's tables and supplementary files (Rummagene). Names were converted to human gene symbols, whatever the organism studied; row order is not kept.

Genes (98): NCAPG NDC80 PSMD14 MELK RAN CENPI H2AZ2 GTSE1 RFC2 DLGAP5 PIMREG CDT1 CENPL KIF23 RFC5 CENPO KPNA2 NUSAP1 CACYBP DCLRE1B NCAPG2 CLSPN SKA2 KHDRBS1 ABCF2 MRTO4 NABP2 CDCA5 PLK1 KIF4A SHCBP1 CCNF PPP1R8 CCNB1 PWP1 TUBB TYMS SUV39H1 RNASEH2A CKAP5 POLE3 RACGAP1 CCNB2 FEN1 TPX2 CHAF1B CDK1 TMPO PA2G4 KIF18B NCAPH MAD2L1 CENPA MCM3 RRM2 KIF11 GINS1 UBE2S PCNA CKAP2L FBXO5 H2AX SAE1 MCM6 LMNB1 RNPS1 PRIM1 TIMELESS SGO1 FOXM1 PSMB2 HJURP AURKB PRC1 CHEK1 ZWINT UHRF1 CCNA2 KIF20A CKAP2 WDR76 DHFR EXO1 SPC25 MCM2 H2AZ1 KIFC1 UBE2T SSRP1 INCENP SNRNP40 SKA1 HNRNPR DTYMK TROAP CFL1 STMN1 CDC7
Column: 41598_2024_58982_MOESM3_ESM.xlsx-Sheet1-Gene_Symbol

Paper: PMC11001892
